Paper: PMC11359231
Gene lists read by software from the paper's tables and supplementary files (Rummagene). Names were converted to human gene symbols, whatever the organism studied; row order is not kept.

Column: polymers-16-02240.nxml-Table_2-FormulaCode
Genes (7): ATP5PF, F3, F2, F7, F8, F9, F5
